Paper: PMC3346864
Gene lists read by software from the paper's tables and supplementary files (Rummagene). Names were converted to human gene symbols, whatever the organism studied; row order is not kept.

Column: v1.xml-TABLE_1-Genes
Genes (39): APC ATM AXIN2 BLM BMPR1A BRCA2 BRIP1 BUB1B CDH1 CDKN1C CHEK2 EXT1 EXT2 FH FLCN GPC3 HRAS KIT KLHDC8B MEN1 MUTYH NF1 NF2 NSD1 PRKAR1A PRSS1 PTCH1 PTEN RB1 RECQL4 RET RNF139 SBDS SH2D1A STK11 VHL WAS WRN WT1
